Source: Rummagene, which extracts columns of genes from supplementary tables. Genes are given as human symbols even where the study used another organism, and not in the table's order.

Genes (11): IRF6, NKIRAS1, ANKRD28, CHN2, RAB5A, TAX1BP1, RFTN1, TRIL, SKAP2, TRAF3IP3, PLCL2
Column: 1471-2164-13-198.nxml--Start_pb
Caption: Positional candidate genes identified using the software AnnotQTL [13] are listed in Table **4**  List of genes involved in the immune response identified between the markers flanking the peaks of the QTL detected32,053,542SKAP2gga-mir-1732MIR196-2TAX1BP1TRILCHN2ANKRD28RFTN1PLCL2RAB5ANKIRAS12,823,176RABEP1/RABAPTIN1843,2492,896,047TRAF3IP3IRF6

Paper: PMC3428659
